Gene lists read by software from the paper's tables and supplementary files (Rummagene). Names were converted to human gene symbols, whatever the organism studied; row order is not kept.

Genes (7): CDH5, CX3CR1, GATA1, ITGA2B, KIT, PDGFRA, PTPRC
Column: 41467_2022_35744_MOESM3_ESM.xlsx-Supplementary_Data_1-Target
Caption: known cellular immunophenotypes associated with endothelial and haematopoietic differentiation in the yolk sac between E7.25–E**1**  Supplementary Data 1

Paper: PMC9810727
